Gene lists read by software from the paper's tables and supplementary files (Rummagene). Names were converted to human gene symbols, whatever the organism studied; row order is not kept.

Genes (233): CHGB CCL26 REG1A GALR2 CBLC SSTR1 DKK1 RXFP2 BPIFA2 PGLYRP1 CXCR1 FGF10 S100A7 INHA ANOS1 NRG3 CXCL6 IL17C AGTR1 FGR RXFP1 PPBP NOX5 SEMA5A S100A7A SPP1 AMH CALCB PTX3 GNRH2 CST4 MMP12 CTSG BIRC5 FGFR4 IL36R PGR SFTPA2 COLEC12 CXCR2 CD70 ANGPTL7 IL19 FSHR TNFSF11 EGF GDNF AGER IL33 DEFA3 ACKR4 GAL IL6 DES NR4A3 S100P LEPR ADRB2 CRABP1 UCN2 DUOX1 EPO CCL14 SEMA3G VIPR1 CCL25 RAC3 CXCL3 CXCL13 CGB7 ADM2 FABP4 MIA FGF20 OXT TFR2 IL36B CX3CR1 NR2E1 AVPR1B IL36RN PI15 THPO KL PRKCG PTHLH BMP7 CMA1 EDNRB HTR3A RBP4 PAEP FPR2 CRABP2 TGFBR3 TGFBR2 AVPR2 TSHR EDN2 ACKR1 TNFRSF18 SLC11A1 ANGPTL1 CHP2 PGLYRP4 APLN IL5RA PLAU IL36A RETN ACVR1C ANGPT1 CALCRL NR4A1 SSTR5 SLURP1 IL12RB2 PROK2 VEGFD FGF11 GPER1 TNFRSF25 FABP7 CMTM2 BMP8A GALR3 TIE1 LGR4 MASP1 FGF5 CGA CXCL2 GDF2 HTR3C GFAP OLR1 INSL4 LCN12 FPR1 TUBB3 CAMP GDF10 IFNE C5AR1 PDIA2 DEFB126 BPIFC IL31RA OBP2A ADRB1 IL38 LHB MSR1 GREM1 CRHR1 DEFA4 UMODL1 NR0B1 S1PR1 NDP LCN6 CSF3 PCSK1 VGF PDK1 PLXNB3 CMTM5 NR5A1 SFTPA1 PRLH AGRP DEFB4A NPPC NPR1 IL23A RAET1L RBP2 IL13 GCGR SCG2 ANGPT4 BPIFB4 MTNR1A AGTR2 ARTN BMP15 RETNLB SEMA4B GNRHR CRLF1 GAST RNASE7 FGF8 ANGPTL5 CCL24 A2M PROC PI3 IL37 OPRK1 MUC4 INHBE OGN FCGR3B HNF4G IL20RB S100A2 IL33R KIR3DL1 TEK CXCL14 SFTPD PGLYRP3 MARCO PTH1R HRG PF4 CLEC4M IL36G MDK GPR17 RXRG IL22RA2 MMP9 FGF19 MC4R SLIT2 LEFTY2 CCL23 IL11 LBP ACVRL1 ANGPTL3
Column: 12967_2020_2679_MOESM1_ESM.xlsx-Sheet1-gene
Caption: In TCGA cohort, 274 differentially expressed IRGs were identified, including **1**  Additional file 1. Differentially expressed IRGs of limma results

Genes (154): TGFBR3 MDK PGLYRP3 CGA NTS BIRC5 FGF19 TNFRSF18 RAET1L S100A7 DEFB1 IL11 TAC1 CST4 RAC3 CRABP2 PTX3 NR0B1 S100A2 OLR1 CCL26 APLN FGFR4 DEFB4A PLXNB3 VIPR1 SEMA5A OGN CALCA LBP S100P FABP4 PI15 COLEC12 TNC PGLYRP4 HNF4G BPIFB2 GHRH CHP2 BMP7 RBP4 RNASE7 HTR3A FABP7 IL36RN GAST SFTPD LEPR CCL24 IL36G PENK IL33 IL20RB ADM2 NPPC DUOX1 SSTR1 MUC4 GREM1 FGF3 PLAU VEGFD FPR2 CX3CR1 CGB5 TGFBR2 CHGB S100A8 VGF ACKR1 CSF3 RETN MARCO MMP12 NPR1 SLIT2 ALB CRABP1 NPY ULBP2 SCG2 ADRB2 DKK1 GDF10 CXCL6 REG1A BPIFA1 FGR MSR1 CCL23 TIE1 S100A7A NR4A3 PI3 MIF CALCRL CXCR2 NOS2 ANGPT1 TNFRSF25 AGT TUBB3 CRLF1 IL7R GPER1 IL33R SFTPA1 CXCL2 BPIFA2 PTGDS NGFR LCN2 NR4A1 PCSK1 SEMA4B FGA IGF2 INHA IL23A AGTR2 IL37 CXCL14 CAMP DEFA5 CHGA SFTPA2 S100A9 SLC11A1 PPBP SEMA3G FPR1 DES MMP9 SPP1 PTHLH GAL IL6 SST PROC A2M PDIA2 ARTN PCSK2 LGR4 UCN2 CXCL13 PAEP INSL4 PDK1 C5AR1 ANOS1 CBLC ADRB1
Column: 12967_2020_2679_MOESM2_ESM.xlsx-Sheet1-gene
Caption: In TCGA cohort, **2**  Additional file 2. Differentially expressed IRGs of edgeR results

Paper: PMC7788998
